Paper: PMC4062455
Source: Rummagene, which extracts columns of genes from supplementary tables. Genes are given as human symbols even where the study used another organism, and not in the table's order.

Column: pone.0099892.s001.doc-0-Gene_Name
Caption: polymerase chain reaction (qRT-PCR), using TaqMan probe-based assays (Applied Biosystems; see Table S1 in **File S1**)  Table S1, Details of TaqMan probes used for qRT-PCR. List of TaqMan (Applied Biosystems) probes used to explore expression levels in ten genes of the DISC1 interactome. Probes were chosen to span an intron-exon boundary and to amplify the maximum possible number of isoforms possible. Table S2, Factor loadings of cognitive tasks. Factors with eigenvalues of at least 1 were identified by principal components analysis followed by varimax rotation. For each cognitive test, the function explored is detailed together with the loading of the test on each of the four identified factors. Table S3, Assessment of the effect of gene expression levels on prefrontal cortical activity elicited by the N-back task. Correlations were assessed between gene expression and activity in prefrontal cortex during the N-back task (2-back condition). For each correlation, the Brodmann’s area (BA) involved, Talairach coordinates, k values, z-score, and familywise error (FWE) rate corrected p-value are indicated. Where a p-value did not survive multiple testing correction, this is indicated and the uncorrected p-value is presented. Figure S1, Patterns of co-expression amongst DISC1 pathway genes. Graphical representation of the co-expression patterns amongst DISC1 and nine DISC1-interactor genes. Lines between pairs of genes represent significant positive (continuous lines) and negative (dashed lines) Pearson correlations. Line width represents a visual proxy of correlation strength, as indicated. Figure S2, Heat map representations of the relationship between the expression of DISC1 pathway genes and cognitive performance. Depicted are heat maps representing the relationship between A. changes in PC3 (Phonological Fluency-Speed of Processing) in relation to changes in expression levels of DISC1 and NDEL1, and B. changes in PC4 (Semantic Fluency) in relation to changes in expression levels of DISC1 and AKAP9. Figure S3, Relationship between DISC1 and NDEL1 expression levels and frontal cortex function. The relationship between frontal cortical activity elicited by the N-back task and the expression levels of NDEL1, DISC1, and the interaction between NDEL1 and DISC1 expression was assessed using the general linear model. A. Heat map graphical representation of changes in fMRI BOLD signal in BA 6 during the N-back task in relation to changes in expression levels of DISC1 and NDEL1. B. Negative main effect of NDEL1 expression level on BA 6 activity during the N-back task when including NDEL1 expression level, DISC1 expression level and the DISC1-by-NDEL1 interaction term in the model. C. Negative main effect of DISC1 expression level on BA 6 activity during the N-back task when including NDEL1 expression level, DISC1 expression level and the NDEL1-by-DISC1 interaction term in the model. D. Positive effect of the interaction term, DISC1-by-NDEL1 expression leve [...]
Genes (8): NDE1 DISC1 PDE4B FEZ1 PCM1 AKAP9 NDEL1 PDE4D
